Source: Rummagene, which extracts columns of genes from supplementary tables. Genes are given as human symbols even where the study used another organism, and not in the table's order.

Genes (6): C2 C5 C6 C4A C7 C3
Column: ijerph-20-00367.nxml--Video_Number

Paper: PMC9819560
